Paper: PMC12214543 (part 2 of 5)
Source: Rummagene, which extracts columns of genes from supplementary tables. Genes are given as human symbols even where the study used another organism, and not in the table's order.

Column: 41598_2025_7074_MOESM1_ESM.xlsx-S2-Input-TFs_Co-factors
Genes (932): AATF, ABL1, ABT1, ACTB, ACTL6A, ACTN1, ACTN2, ACTN4, ACTR5, ACTR6, ACTR8, ADNP, ADNP2, AFF4, AGO2, AHCTF1, AHR, AIP, ALX4, ALYREF, ANP32A, ANP32B, ANP32E, ANXA4, APEX1, ARGLU1, ARID1A, ARID1B, ARID2, ARID4A, ARID4B, ARID5B, ARL2BP, ARNT, ARRB1, ARRB2, ASCC1, ASF1A, ASH1L, ASH2L, ATAD2, ATF1, ATF2, ATF3, ATF6, ATF7, ATRX, AURKAIP1, AURKB, BACH1, BANP, BASP1, BAZ1A, BAZ1B, BAZ2A, BAZ2B, BBX, BCLAF1, BCOR, BEND3, BHLHE40, BLM, BMI1, BPTF, BRCA1, BRD1, BRD2, BRD3, BRD4, BRD7, BRD8, BRMS1, BRMS1L, BTAF1, BTF3, BUD31, C1D, C1QBP, CALR, CAMK2D, CARHSP1, CASP8AP2, CASZ1, CAVIN1, CBFB, CBX2, CBX3, CBX4, CBX5, CBX8, CC2D1A, CCAR1, CCAR2, CCDC59, CCNA2, CCNC, CCNH, CCNK, CCNT1, CDC5L, CDC73, CDK1, CDK2, CDK5, CDK5RAP3, CDK7, CDK8, CDK9, CDX2, CDYL, CEBPB, CEBPD, CEBPG, CEBPZ, CENPB, CENPF, CENPU, CEP290, CGGBP1, CHAF1B, CHCHD2, CHCHD3, CHD1L, CHD3, CHD4, CHD6, CHD7, CHD8, CHEK1, CHTOP, CIZ1, CLOCK, CLU, CNBP, CNOT1, CNOT11, CNOT2, CNOT7, CNOT9, COPS2, COPS5, CREB1, CREB3L2, CREB5, CRK, CSDE1, CSNK2A2, CTBP1, CTBP2, CTCF, CTH, CTNNB1, CTNND1, CTR9, CUX1, CXXC1, CXXC5, DAPK3, DCAF1, DDX1, DDX17, DDX20, DDX39B, DDX5, DDX54, DEK, DHX33, DHX36, DHX9, DLX1, DLX3, DMAP1, DNAJA3, DNAJB1, DNAJC2, DNMT1, DNTTIP2, DPF1, DPF2, DPY30, DR1, DRAP1, E2F3, E2F6, EDF1, EED, EGLN1, EGR1, EHMT1, EHMT2, ELANE, ELF1, ELF2, ELK1, ELK3, ELL, ELOB, ELOC, ELOF1, ELP3, EMSY, ENO1, ENY2, EP300, EP400, EPC1, EPC2, ERBIN, ERCC2, ERCC3, ESF1, ESRRA, ETV3, ETV6, EWSR1, EYA1, EYA3, EZH2, EZR, FGF2, FHL2, FHOD1, FIZ1, FLII, FLNA, FOS, FOSL2, FOXA1, FOXC1, FOXC2, FOXF2, FOXK1, FOXK2, FOXP1, FOXP4, FUS, GABPA, GABPB1, GABPB2, GATA2, GATA6, GATAD1, GATAD2A, GATAD2B, GLI3, GMEB2, GNL3, GON4L, GPS2, GRHPR, GSK3B, GTF2A1, GTF2A2, GTF2B, GTF2E1, GTF2F1, GTF2H1, GTF2H2, GTF2H3, GTF2H4, GTF2I, GTF2IRD1, GZF1, H1-2, H1-3, H1-4, H1-5, HAT1, HCFC1, HCFC2, HDAC1, HDAC2, HDAC3, HDGF, HEATR1, HELLS, HIC2, HINT1, HIRA, HIVEP1, HLTF, HMG20A, HMG20B, HMGA1, HMGA2, HMGB1, HMGB2, HMGB3, HMGXB3, HMGXB4, HMOX1, HNRNPC, HNRNPD, HNRNPK, HNRNPU, HOMEZ, HOXA11, HOXA5, HOXC10, HOXC13, HOXC5, HOXC9, HSPA8, HTATIP2, HTATSF1, ICE1, ICE2, IKZF5, ILF2, ILK, ING1, ING3, ING5, INO80B, INO80C, INO80E, IRF1, IRF2, IRF3, ISL2, ITCH, JARID2, JDP2, JMJD1C, JUN, JUNB, JUND, JUP, KAT2A, KAT2B, KAT5, KAT6B, KAT8, KCTD1, KDM1A, KDM1B, KDM2A, KDM2B, KDM3A, KDM3B, KDM4B, KDM4D, KDM5A, KDM6A, KHSRP, KLF10, KLF12, KLF13, KLF16, KLF3, KLF4, KLF5, KMT2A, KMT2B, KMT2C, KMT2D, KMT5A, KMT5B, KMT5C, L3MBTL2, LANCL2, LCOR, LDB1, LEO1, LIN54, LIN9, LRIF1, LRPPRC, LRRFIP2, LTF, LYAR, MAD2L2, MAFF, MAFG, MAFK, MAX, MAZ, MBD1, MBD2, MBD3, MBD4, MBTD1, MCRS1, MEAF6, MECP2, MED1, MED10, MED11, MED12, MED13, MED14, MED15, MED16, MED17, MED18, MED19, MED20, MED21, MED22, MED23, MED24, MED25, MED26, MED27, MED28, MED29, MED30, MED31, MED4, MED6, MED7, MED8, MEF2A, MEF2C, MEF2D, MEIS1, MEN1, MGA, MIDEAS, MIER1, MIS18BP1, MITF, MLLT1, MLLT10, MLLT6, MLX, MLXIP, MNAT1, MNDA, MNT, MORF4L1, MORF4L2, MPHOSPH8, MRGBP, MRTFA, MRTFB, MSL3, MTA1, MTA2, MTA3, MTDH, MTF2, MTPN, MUC1, MXD4, MXI1, MYBBP1A, MYBL1, MYBL2, MYC, MYCBP, MYOD1, NAA15, NAB2, NCK1, NCOA6, NCOR1, NDUFA13, NELFA, NELFB, NELFCD, NELFE, NFAT5, NFATC3, NFIA, NFIB, NFIC, NFIL3, NFIX, NFKB1, NFKB2, NFRKB, NFXL1, NFYA, NFYB, NFYC, NIBAN2, NIPBL, NKRF, NKX2-5, NME2, NMI, NOC2L, NOL11, NONO, NPAS2, NPAT, NPM1, NPM3, NR0B2, NR1H2, NR1H3, NR2C1, NR2C2, NR2F1, NR2F2, NR2F6, NR3C1, NR4A1, NR4A2, NR4A3, NRF1, NSD1, NSD2, NSD3, NUCLEOLIN, NUDT5, NUP62, NUP98, OGT, ORC2, PA2G4, PAF1, PARK7, PARP12, PATZ1, PAWR, PAXBP1, PAXIP1, PBRM1, PBX1, PBX2, PBX3, PCBD1, PCGF1, PCGF2, PCGF5, PCGF6, PDCD4, PDLIM1, PELP1, PEX14, PFDN5, PHF1, PHF10, PHF12, PHF2, PHF20, PHF21A, PHF5A, PHF8, PHIP, PIAS1, PIAS2, PIAS4, PICALM, PIH1D1, PIN1, PINX1, PITX1, PKNOX1, PLK1, PLRG1, PLSCR1, PMF1, PML, POLR2A, POLR3C, POLR3F, POU2F1, PPARD, PPARG, PPHLN1, PPID, PPIE, PQBP1, PRDM1, PRDM10, PRDM15, PRDM2, PRDX5, PREB, PRMT1, PRMT5, PRNP, PRPF6, PSIP1, PSPC1, PUF60, PURA, PURB, PYCARD, RAD21, RAF1, RAI1, RALY, RAN, RARG, RB1, RBBP4, RBBP5, RBBP7, RBM14, RBM15, RBM15B, RBM39, RBMX, RBPJ, RBX1, RCOR1, RCOR2, RCOR3, RECQL5, REL, RELA, REPIN1, REST, REXO4, RFX1, RFX2, RFX3, RFX5, RFXANK, RFXAP, RHOA, RING1, RLF, RLIM, RNF2, RNF20, RPRD1A, RPRD1B, RREB1, RRN3, RUNX1, RUNX2, RUNX3, RUVBL1, RUVBL2, RXRA, RXRB, RYBP, S100A8, S100A9, SAFB, SAFB2, SAP130, SAP18, SAP30, SAP30BP, SCAI, SCMH1, SENP1, SETD1A, SETD7, SF1, SFPQ, SFSWAP, SGF29, SIN3A, SIN3B, SIRT5, SIRT6, SIRT7, SIX2, SIX4, SKI, SKIL, SLTM, SMAD1, SMAD2, SMAD4, SMAD5, SMARCA2, SMARCA4, SMARCA5, SMARCB1, SMARCC1, SMARCC2, SMARCD1, SMARCD2, SMARCE1, SMYD3, SNAI1, SNAPC2, SND1, SNIP1, SNW1, SNX6, SON, SP1, SP100, SP110, SP140L, SP2, SP3, SP4, SPEN, SQSTM1, SRCAP, SRFBP1, SRSF2, SS18, SSBP3, SSRP1, SSU72, STAT1, STAT3, STAT6, STRAP, SUB1, SUDS3, SUMO1, SUPT16H, SUPT20H, SUPT3H, SUPT4H1, SUPT5H, SUPT6H, SUPT7L, SUV39H1, SUZ12, TADA1, TADA2A, TADA2B, TADA3, TAF1, TAF10, TAF11, TAF12, TAF15, TAF2, TAF4, TAF4B, TAF5, TAF5L, TAF6, TAF6L, TAF7, TAF8, TAF9, TAF9B, TASOR, TBL1X, TBL1XR1, TBP, TBPL1, TBX3, TCEA1, TCEA2, TCERG1, TCF12, TCF20, TCF7L2, TDG, TDP2, TEAD1, TEAD3, TEAD4, TERF1, TERF2, TERF2IP, TFAM, TFAP2A, TFAP2C, TFAP4, TFB1M, TFB2M, TFCP2, TFDP1, TFDP2, TFE3, TFEB, TGFB1, TGIF1, TGIF2, THAP1, THAP10, THAP11, THAP4, THOC5, THRAP3, THYN1, TLE3, TOP1, TOP1MT, TOX4, TP53BP1, TPR, TRADD, TRERF1, TRIM11, TRIM25, TRIM27, TRIM28, TRIM29, TRIM33, TRIP13, TRIP4, TRIP6, TRPS1, TRRAP, TSG101, TTF1, TTF2, TWIST2, TXLNG, TXN, UBP1, UBTF, UFL1, USF1, USF2, UTP4, VDR, VEZF1, WAC, WBP2, WDHD1, WDR5, WDR77, WDTC1, WIZ, XRCC6, XRN2, YAF2, YBX1, YBX3, YEATS2, YEATS4, YWHAB, YY1, YY2, ZBED1, ZBED4, ZBED6, ZBTB1, ZBTB11, ZBTB14, ZBTB2, ZBTB21, ZBTB24, ZBTB33, ZBTB35, ZBTB38, ZBTB4, ZBTB40, ZBTB41, ZBTB48, ZBTB7A, ZBTB7B, ZFP3, ZFP37, ZFP64, ZFP91, ZFX, ZGPAT, ZHX1, ZHX2, ZHX3, ZIC2, ZKSCAN1, ZKSCAN4, ZKSCAN8, ZMYM2, ZMYND11, ZMYND8, ZNF121, ZNF142, ZNF143, ZNF146, ZNF148, ZNF174, ZNF184, ZNF189, ZNF207, ZNF217, ZNF219, ZNF22, ZNF230, ZNF24, ZNF276, ZNF280C, ZNF280D, ZNF281, ZNF292, ZNF3, ZNF316, ZNF317, ZNF318, ZNF320, ZNF326, ZNF341, ZNF35, ZNF350, ZNF362, ZNF384, ZNF385A, ZNF414, ZNF444, ZNF45, ZNF451, ZNF460, ZNF462, ZNF48, ZNF511, ZNF512, ZNF512B, ZNF516, ZNF532, ZNF536, ZNF564, ZNF579, ZNF581, ZNF592, ZNF593, ZNF609, ZNF622, ZNF623, ZNF627, ZNF629, ZNF638, ZNF639, ZNF646, ZNF652, ZNF664, ZNF668, ZNF687, ZNF689, ZNF691, ZNF706, ZNF740, ZNF768, ZNF771, ZNF777, ZNF787, ZSCAN25, ZSCAN26, ZSCAN29, ZSCAN5A, ZXDC, ZZZ3

Column: 41598_2025_7074_MOESM1_ESM.xlsx-S2-catTFRE-80-TFs_Co-factors
Genes (987): AATF, ABL1, ABT1, ACTB, ACTL6A, ACTN1, ACTN2, ACTN4, ACTR5, ACTR6, ACTR8, ADNP, ADNP2, AFF4, AGO1, AGO2, AHCTF1, AHR, AIP, ALX4, ALYREF, ANP32A, ANP32B, ANP32E, ANXA4, APEX1, ARGLU1, ARID1A, ARID1B, ARID2, ARID4A, ARID4B, ARID5B, ARNT, ARRB1, ARRB2, ASCC3, ASF1A, ASH1L, ASH2L, ATAD2, ATF1, ATF2, ATF3, ATF4, ATF5, ATF6, ATF6B, ATF7, ATF7IP, ATRX, AURKB, BACH1, BACH2, BANP, BASP1, BAZ1A, BAZ1B, BAZ2A, BAZ2B, BBX, BCLAF1, BCOR, BEND3, BHLHE40, BLM, BMI1, BPTF, BRCA1, BRD1, BRD2, BRD3, BRD4, BRD7, BRD8, BRIP1, BRMS1, BRMS1L, BTAF1, BTF3, BUD31, C1D, C1QBP, CALR, CAMK2D, CARHSP1, CASK, CASP8AP2, CASZ1, CAVIN1, CBFB, CBX2, CBX3, CBX4, CBX5, CBX8, CC2D1A, CCAR1, CCAR2, CCDC59, CCNA2, CCNC, CCNH, CCNK, CCNT1, CDC5L, CDC73, CDK1, CDK12, CDK13, CDK2, CDK5, CDK5RAP3, CDK7, CDK8, CDK9, CDX2, CDYL, CEBPB, CEBPD, CEBPG, CEBPZ, CENPB, CENPF, CENPU, CEP290, CGGBP1, CHAF1B, CHCHD2, CHCHD3, CHD1, CHD1L, CHD3, CHD4, CHD6, CHD7, CHD8, CHD9, CHTOP, CIC, CIZ1, CLOCK, CLU, CNBP, CNOT1, CNOT2, CNOT9, COPS2, COPS5, CREB1, CREB3L2, CREB5, CREM, CRTC2, CSDE1, CSNK2A2, CTBP1, CTBP2, CTCF, CTNNB1, CTNND1, CTR9, CUX1, CXXC1, CXXC5, DAPK3, DAXX, DCAF1, DDX1, DDX17, DDX20, DDX39B, DDX5, DDX54, DEAF1, DEK, DHX33, DHX36, DHX9, DLX1, DLX3, DMAP1, DNAJA3, DNAJB1, DNAJC2, DNMT1, DNTTIP2, DOT1L, DPF2, DPY30, DR1, DRAP1, E2F3, E2F6, E4F1, EDF1, EED, EGFR, EGR1, EHMT1, EHMT2, ELANE, ELF1, ELF2, ELF4, ELK1, ELK3, ELK4, ELL, ELOB, ELOC, ELOF1, ELP1, ELP3, EMSY, ENO1, ENY2, EP300, EP400, EPC1, EPC2, ERBIN, ERCC2, ERCC3, ESF1, ESRRA, ETV3, ETV6, EWSR1, EYA1, EYA3, EYA4, EZH1, EZH2, EZR, FGF2, FHL2, FHOD1, FIZ1, FLII, FLNA, FOS, FOSB, FOSL1, FOSL2, FOXA1, FOXC1, FOXC2, FOXF2, FOXK1, FOXK2, FOXL2, FOXO3, FOXP1, FOXP4, FUS, GABPA, GABPB1, GABPB2, GATA2, GATA6, GATAD1, GATAD2A, GATAD2B, GLI3, GLIS2, GMEB1, GMEB2, GNL3, GON4L, GPS2, GRHPR, GSK3B, GTF2A1, GTF2A2, GTF2B, GTF2E1, GTF2F1, GTF2H1, GTF2H2, GTF2H3, GTF2H4, GTF2I, GTF2IRD1, GZF1, H1-2, H1-3, H1-4, H1-5, HAT1, HCFC1, HCFC2, HDAC1, HDAC2, HDAC3, HDGF, HEATR1, HELLS, HELZ2, HIC2, HIRA, HIVEP1, HLTF, HMG20A, HMG20B, HMGA1, HMGA2, HMGB1, HMGB2, HMGB3, HMGXB3, HMGXB4, HMOX1, HNRNPC, HNRNPD, HNRNPK, HNRNPU, HOMEZ, HOXA11, HOXA5, HOXB13, HOXC10, HOXC13, HOXC5, HOXC9, HSPA8, HTATIP2, HTATSF1, ICE1, ICE2, IKBKG, IKZF5, ILF2, ILK, ING1, ING3, INO80, INO80B, INO80C, INO80D, INO80E, IRF1, IRF2, IRF2BPL, ISL2, ITCH, JARID2, JDP2, JMJD1C, JUN, JUNB, JUND, JUP, KAT2A, KAT2B, KAT5, KAT6B, KAT8, KCTD1, KDM1A, KDM1B, KDM2A, KDM2B, KDM3A, KDM4B, KDM4D, KDM5A, KDM5C, KDM6A, KHSRP, KLF10, KLF12, KLF13, KLF16, KLF3, KLF4, KLF5, KMT2A, KMT2B, KMT2C, KMT2D, KMT5A, KMT5B, L3MBTL2, LCOR, LDB1, LEO1, LIN54, LIN9, LRIF1, LRPPRC, LRRFIP1, LRRFIP2, LTF, LYAR, MAD2L2, MAFF, MAFG, MAFK, MAGED1, MAX, MAZ, MBD1, MBD2, MBD3, MBD4, MBTD1, MCRS1, MECP2, MED1, MED10, MED11, MED12, MED13, MED13L, MED14, MED15, MED16, MED17, MED18, MED19, MED20, MED23, MED24, MED25, MED26, MED27, MED28, MED29, MED30, MED31, MED4, MED6, MED7, MED8, MED9, MEF2A, MEF2C, MEF2D, MEIS1, MEN1, MGA, MIDEAS, MIER1, MIS18BP1, MITF, MLLT1, MLLT10, MLLT6, MLX, MLXIP, MMS19, MNAT1, MNT, MORF4L1, MORF4L2, MPHOSPH8, MRGBP, MRTFA, MRTFB, MSL3, MTA1, MTA2, MTA3, MTDH, MTF2, MUC1, MXD4, MXI1, MYBBP1A, MYBL1, MYBL2, MYC, MYNN, MYO6, MYOD1, MZF1, NAA15, NAB2, NCOA6, NCOR1, NCOR2, NDUFA13, NELFA, NELFB, NELFCD, NELFE, NFAT5, NFATC3, NFE2L1, NFE2L2, NFIA, NFIB, NFIC, NFIL3, NFIX, NFKB1, NFKB2, NFRKB, NFXL1, NFYA, NFYB, NFYC, NIBAN2, NIPBL, NKRF, NKX2-5, NME2, NOC2L, NOL11, NONO, NPAS2, NPAT, NPM1, NPM3, NR0B2, NR2C1, NR2C2, NR2F1, NR2F2, NR2F6, NR3C1, NR4A1, NR4A2, NR4A3, NRF1, NSD1, NSD2, NSD3, NUCLEOLIN, NUDT5, NUP62, NUP98, OGT, ORC2, OTX1, PA2G4, PAF1, PARK7, PARP12, PATZ1, PAWR, PAXBP1, PAXIP1, PBRM1, PBX1, PBX2, PBX3, PBXIP1, PCBD1, PCGF1, PCGF5, PCGF6, PDCD4, PDLIM1, PELP1, PHF1, PHF10, PHF12, PHF2, PHF20, PHF21A, PHF5A, PHF8, PHIP, PIAS1, PIAS2, PIAS4, PICALM, PINX1, PITX1, PKNOX1, PLK1, PLRG1, PML, POLR2A, POLR3C, POLR3F, POU2F1, POU2F3, PPARD, PPARG, PPHLN1, PPID, PPIE, PQBP1, PRDM1, PRDM10, PRDM15, PRDM2, PRDM4, PRDX5, PREB, PRMT1, PRMT5, PRNP, PRPF6, PSIP1, PSPC1, PUF60, PURA, PURB, RAD21, RAF1, RAI1, RALY, RAN, RARG, RB1, RBBP4, RBBP5, RBBP7, RBM14, RBM15, RBM15B, RBM39, RBMX, RBPJ, RBX1, RCOR1, RCOR2, RCOR3, RECQL5, REL, RELA, REPIN1, REST, REXO4, RFX1, RFX2, RFX3, RFX5, RFXANK, RFXAP, RHOA, RING1, RLF, RLIM, RNF2, RNF20, RPRD1A, RPRD1B, RPTOR, RREB1, RRN3, RUNX1, RUNX2, RUNX3, RUVBL1, RUVBL2, RXRA, RXRB, RYBP, S100A8, S100A9, SAFB, SAFB2, SALL4, SAP130, SAP18, SAP30, SAP30BP, SATB2, SCAI, SCMH1, SDR16C5, SENP1, SETD1A, SETD2, SF1, SFMBT2, SFPQ, SFSWAP, SGF29, SIN3A, SIN3B, SIRT6, SIRT7, SIX2, SIX4, SIX5, SKI, SKIL, SLTM, SMAD1, SMAD2, SMAD4, SMARCA2, SMARCA4, SMARCA5, SMARCAD1, SMARCAL1, SMARCB1, SMARCC1, SMARCC2, SMARCD1, SMARCD2, SMARCE1, SNAI1, SNAPC2, SNAPC4, SND1, SNIP1, SNW1, SON, SOX13, SP1, SP100, SP110, SP140L, SP2, SP3, SP4, SPEN, SQSTM1, SRCAP, SREBF1, SRF, SRFBP1, SRSF2, SS18, SSBP3, SSRP1, SSU72, STAT1, STAT3, STAT6, STRAP, SUB1, SUDS3, SUMO1, SUPT16H, SUPT20H, SUPT3H, SUPT5H, SUPT6H, SUPT7L, SUZ12, TADA1, TADA2A, TADA2B, TADA3, TAF1, TAF10, TAF11, TAF12, TAF13, TAF15, TAF1C, TAF2, TAF3, TAF4, TAF4B, TAF5, TAF5L, TAF6, TAF6L, TAF7, TAF8, TAF9, TAF9B, TASOR, TBL1X, TBL1XR1, TBP, TBX3, TCEA1, TCERG1, TCF12, TCF20, TCF3, TCF7L2, TDP2, TEAD1, TEAD3, TEAD4, TERF2, TERF2IP, TFAM, TFAP2A, TFAP2B, TFAP2C, TFAP4, TFB1M, TFB2M, TFCP2, TFDP1, TFDP2, TFE3, TFEB, TGIF1, THAP1, THAP11, THAP12, THAP4, THOC5, THRAP3, THYN1, TIMELESS, TLE3, TMF1, TNKS, TOP1, TOP1MT, TOX4, TP53BP1, TPR, TRERF1, TRIM16, TRIM25, TRIM27, TRIM28, TRIM29, TRIM33, TRIP13, TRIP6, TRPS1, TRRAP, TSG101, TSHZ1, TTF1, TTF2, TWIST2, TXLNG, TXN, UBP1, UBTF, UFL1, USF1, USF2, UTP4, VDR, VEZF1, WAC, WBP2, WDHD1, WDR5, WDR77, WIZ, XRCC6, XRN2, YAF2, YAP1, YBX1, YBX3, YEATS2, YEATS4, YWHAB, YY1, YY1AP1, ZBED1, ZBED4, ZBED6, ZBTB1, ZBTB11, ZBTB17, ZBTB2, ZBTB20, ZBTB21, ZBTB24, ZBTB33, ZBTB35, ZBTB38, ZBTB4, ZBTB40, ZBTB41, ZBTB43, ZBTB44, ZBTB45, ZBTB48, ZBTB7A, ZBTB7B, ZEB1, ZEB2, ZFAT, ZFHX3, ZFP3, ZFP37, ZFP64, ZFP91, ZFTA, ZFX, ZGPAT, ZHX1, ZHX2, ZHX3, ZIC2, ZKSCAN1, ZKSCAN2, ZKSCAN4, ZKSCAN8, ZMYM2, ZMYND11, ZMYND8, ZNF121, ZNF142, ZNF143, ZNF146, ZNF148, ZNF16, ZNF174, ZNF184, ZNF189, ZNF205, ZNF207, ZNF217, ZNF219, ZNF22, ZNF230, ZNF24, ZNF274, ZNF276, ZNF280C, ZNF280D, ZNF281, ZNF292, ZNF3, ZNF316, ZNF317, ZNF318, ZNF320, ZNF326, ZNF335, ZNF341, ZNF35, ZNF350, ZNF354A, ZNF362, ZNF384, ZNF385A, ZNF414, ZNF444, ZNF45, ZNF451, ZNF460, ZNF462, ZNF471, ZNF48, ZNF483, ZNF512, ZNF512B, ZNF516, ZNF532, ZNF564, ZNF574, ZNF579, ZNF581, ZNF587, ZNF592, ZNF593, ZNF609, ZNF618, ZNF622, ZNF623, ZNF627, ZNF628, ZNF629, ZNF638, ZNF639, ZNF646, ZNF652, ZNF653, ZNF664, ZNF668, ZNF687, ZNF689, ZNF691, ZNF692, ZNF706, ZNF710, ZNF711, ZNF740, ZNF746, ZNF768, ZNF771, ZNF777, ZNF787, ZNF800, ZNF865, ZSCAN20, ZSCAN22, ZSCAN25, ZSCAN26, ZSCAN29, ZSCAN5A, ZXDC, ZZZ3

Column: 41598_2025_7074_MOESM1_ESM.xlsx-S3-Gene-NPs
Genes (2017): AAAS, AATF, ABHD14B, ABI2, ABL1, ABRACL, ACIN1, ACP1, ACSL3, ACTL6A, ACTR8, ACYP2, ADAR, ADARB1, ADI1, ADNP, ADPRS, AFF4, AFG2B, AGL, AGTPBP1, AHCTF1, AHDC1, AKAP17A, AKAP8, AKAP8L, ALDH1A3, ALDOC, ALG8, ALKBH2, ALX4, ALYREF, AMPD3, ANAPC10, ANAPC11, ANAPC2, ANAPC5, ANKRD17, ANKRD22, ANKS1B, ANKZF1, ANLN, ANP32A, ANP32B, ANP32E, ANXA11, ANXA5, ANXA8L1, AP3B1, APEX1, API5, APOBEC3A, APOBEC3B, APOC3, APTX, AQR, ARB2A, ARGLU1, ARHGAP10, ARHGEF38, ARID1A, ARID1B, ARID2, ARID4A, ARIH1, ARL2, ARL6IP4, ARL6IP6, ARMC8, ARNT, ARPC2, ARPC3, ARRB1, ARRB2, ASCC1, ASF1A, ASH2L, ASXL2, ATAD1, ATAD2, ATAD5, ATF1, ATF2, ATF3, ATF4, ATF5, ATF6B, ATF7IP, ATM, ATOX1, ATP6V1C1, ATP6V1G1, ATR, ATRIP, ATRX, ATXN1, ATXN1L, AUP1, AURKB, BABAM1, BACC1, BACH1, BACH2, BAG1, BANF1, BANP, BAP1, BARD1, BAZ1B, BAZ2A, BAZ2B, BBX, BCCIP, BCL2L2, BCL7B, BCL7C, BCLAF1, BCOR, BCORL1, BEND3, BHLHE40, BICRA, BICRAL, BKGD, BLM, BLTP3B, BMAL1, BMAL2, BMI1, BOD1L1, BOP1, BPNT1, BPTF, BRAT1, BRCA1, BRCC3, BRD1, BRD2, BRD3, BRD4, BRD8, BRD9, BRIP1, BRK1, BRMS1L, BRPF3, BTAF1, BTBD16, BUB1, BUB3, BUD13, BUD23, BUD31, C12orf43, C14orf93, C15orf61, C18orf21, C19orf47, C19orf53, C1D, C1S, C1orf174, C1orf35, C2orf42, C5orf24, C8orf33, C9orf78, CACTIN, CAPG, CASK, CASP8AP2, CASZ1, CBLL1, CBR1, CBX1, CBX2, CBX3, CBX4, CBX5, CBX8, CC2D1B, CCAR1, CCAR2, CCDC12, CCDC127, CCDC59, CCDC77, CCNC, CCNH, CCNK, CCNT1, CD2BP2, CD70, CDA, CDC27, CDC40, CDC5L, CDC7, CDC73, CDCA2, CDCA5, CDCA8, CDIPT, CDK11B, CDK12, CDK13, CDK2, CDK2AP1, CDK5, CDK7, CDK8, CDK9, CDKN2A, CDKN2AIP, CDX2, CDYL, CEBPB, CEBPD, CEBPG, CELF1, CENATAC, CENPB, CENPF, CENPH, CENPI, CENPN, CENPP, CENPT, CENPV, CERS3, CFAP20, CGAS, CGGBP1, CHAF1A, CHAF1B, CHAMP1, CHD1, CHD1L, CHD2, CHD3, CHD4, CHD6, CHD7, CHD8, CHD9, CHEK1, CHLSN, CHTF18, CHTOP, CIAO1, CIC, CIRBP, CIZ1, CLIC3, CLK1, CLK3, CLOCK, CLP1, CMPK1, CMSS1, CMTR1, CNBP, CNOT2, COIL, COPS3, COPS4, COPS5, COPS6, COPS7A, COPS7B, COPS8, CPA4, CPNE1, CPS1, CPSF1, CPSF2, CPSF4, CPSF6, CPSF7, CRAMP1, CREB1, CREB5, CREM, CRIP2, CRIPT, CRKL, CRTC2, CRYBG2, CSE1L, CSNK1D, CSTF1, CSTF2, CSTF2T, CSTF3, CTBP1, CTBP2, CTCF, CTDSPL2, CTNNBL1, CTR9, CUL1, CUL2, CUL4A, CUL4B, CWC15, CWC22, CWC25, CWF19L2, CXXC1, CXXC5, CYRIB, CYSRT1, DAXX, DAZAP1, DCAF1, DCAF13, DCAF7, DCAKD, DCK, DCLRE1A, DCPH1, DCPS, DCTN5, DCUN1D1, DCUN1D5, DDA1, DDB1, DDX1, DDX10, DDX17, DDX19A, DDX19B, DDX20, DDX23, DDX27, DDX31, DDX39A, DDX39B, DDX41, DDX42, DDX46, DDX47, DDX5, DDX50, DDX51, DDX52, DDX55, DDX56, DEAF1, DEK, DENND2B, DERA, DGCR8, DGKZ, DHRS1, DHX15, DHX16, DHX33, DHX34, DHX35, DHX36, DHX37, DHX38, DHX40, DHX8, DHX9, DIDO1, DIMT1, DIP2A, DIS3, DKC1, DLG3, DLST, DLX1, DLX3, DMAP1, DNAAF5, DNAJB1, DNAJB4, DNAJB6, DNAJC17, DNAJC25, DNAJC7, DNAJC8, DNAJC9, DNMT1, DNPH1, DNTTIP2, DOT1L, DPF2, DPH1, DPH2, DPY30, DR1, DRG1, DROSHA, DSCC1, DSN1, DTL, DUS3L, DUSP11, DUSP12, DUSP23, DUSP3, DUT, DYNLT1, E2F3, E2F6, E4F1, EBNA1BP2, ECPAS, ECSIT, ECT2, EED, EEF1D, EFTUD2, EGR1, EHMT1, EHMT2, EIF3L, EIF4A3, EIF6, EIPR1, ELAC2, ELAVL1, ELF1, ELF2, ELF4, ELK1, ELK3, ELK4, ELL, ELOA, EMD, EME1, EMG1, EMSY, ENDOD1, ENOPH1, ENSA, EP300, EP400, EPC1, EPC2, EPHX3, EPOP, ERBIN, ERCC1, ERCC2, ERCC3, ERCC4, ERCC5, ERCC6, ERGIC1, ERH, ESF1, ESPL1, ESRP1, ESS2, ETAA1, ETV3, ETV6, EWSR1, EXOC4, EXOSC1, EXOSC10, EXOSC2, EXOSC3, EXOSC5, EXOSC7, EXOSC9, EYA1, EYA3, EYA4, EZH1, EZH2, FAAP100, FAAP24, FAF1, FAM107B, FAM111B, FAM120C, FAM32A, FAM50A, FAM50B, FAM76B, FANCA, FANCD2, FANCF, FANCI, FANCL, FANCM, FARSB, FBL, FBRS, FBXL18, FBXL6, FBXO11, FBXO28, FBXO31, FBXO46, FCF1, FCHSD1, FEN1, FGF2, FIBP, FIP1L1, FIZ1, FKBP15, FKBP5, FLYWCH1, FLYWCH2, FMN1, FNBP4, FOS, FOSB, FOSL1, FOSL2, FOXA1, FOXC1, FOXC2, FOXF2, FOXK1, FOXK2, FOXL2, FOXO3, FOXP1, FOXP4, FTSJ3, FUBP1, FUBP3, FUS, FYRD1, FYTTD1, GABPA, GABPB1, GABPB2, GAPDHS, GAR1, GATA2, GATA6, GATAD1, GATAD2A, GATAD2B, GATD1, GCLC, GDA, GDPD3, GEMIN2, GEMIN6, GET3, GFPT1, GLE1, GLI3, GLIS2, GLYR1, GMEB1, GMEB2, GMPPA, GNAQ, GNL2, GNL3, GNL3L, GON4L, GPALPP1, GPATCH11, GPKOW, GPS1, GPS2, GRB2, GRHL1, GRWD1, GSK3A, GSK3B, GSS, GTF2A1, GTF2A2, GTF2B, GTF2E1, GTF2E2, GTF2F1, GTF2F2, GTF2H1, GTF2H2, GTF2H3, GTF2H4, GTF2I, GTF2IRD1, GTF3C1, GTF3C2, GTF3C3, GTF3C4, GTF3C5, GTPBP4, GZF1, H1-0, H1-1, H1-10, H1-2, H1-4, H1-5, H2BC26, H2BC5, H3-3A, H3C1, H3C14, HASPIN, HAT1, HCFC1, HCFC2, HDAC1, HDAC2, HDAC3, HDDC2, HDGF, HDGFL2, HDGFL3, HDIP1, HEATR1, HEATR3, HECTD1, HELLS, HIC2, HIRA, HIVEP1, HJURP, HLTF, HMCES, HMG20A, HMG20B, HMGA1, HMGA2, HMGB1, HMGB2, HMGB3, HMGN1, HMGN2, HMGN3, HMGN4, HMGN5, HMGXB3, HMGXB4, HNRNPA0, HNRNPA1, HNRNPA1L2, HNRNPA2B1, HNRNPA3, HNRNPAB, HNRNPC, HNRNPD, HNRNPDL, HNRNPF, HNRNPH1, HNRNPH2, HNRNPH3, HNRNPK, HNRNPL, HNRNPLL, HNRNPM, HNRNPR, HNRNPU, HNRNPUL1, HNRNPUL2, HOMEZ, HOXA11, HOXB13, HOXC10, HOXC5, HOXC9, HP1BP3, HPSE, HSPA8, HTATSF1, HTT, ICE1, ICE2, IFI16, IFRD2, IGHMBP2, IGSF3, IK, IKZF5, IL37, ILF2, IMP3, IMP4, IMPA2, ING1, ING2, ING3, INO80, INO80B, INO80C, INO80E, INTS1, INTS13, INTS3, INTS4, INTS5, INTS6, INTS7, INTS8, INTS9, IPO11, IPO5, IPO8, IRF1, IRF2, IRF2BP2, IRF2BPL, ISG20L2, ISY1, ITCH, ITPKC, IWS1, JADE2, JDP2, JMJD1C, JRKL, JUN, JUNB, JUND, KANK2, KANSL1, KANSL3, KAT2B, KAT5, KAT6B, KAT7, KAT8, KCTD1, KCTD10, KCTD14, KCTD15, KDM1A, KDM1B, KDM2A, KDM2B, KDM3A, KDM4B, KDM4D, KDM5A, KDM5C, KDM6A, KHDC4, KHDRBS1, KHSRP, KIAA1328, KIF22, KIF23, KLF12, KLF16, KLF3, KLF4, KLF5, KLHL18, KLK6, KMT2A, KMT2B, KMT2C, KMT5A, KMT5B, KNOP1, KPNA1, KPNA2, KPNA4, KPNB1, KRI1, KRR1, KRT77, L3MBTL2, LAMTOR2, LAS1L, LBR, LCOR, LDB1, LEMD2, LEMD3, LENG8, LEO1, LGALSL, LIG1, LIG3, LIN9, LLPH, LMNA, LMNB1, LMNB2, LRIF1, LRP10, LRRC40, LRRC41, LRRC47, LRWD1, LSM10, LSM2, LSM3, LSM7, LUC7L, LUC7L2, LUC7L3, LYAR, LYRM4, LZIC, MACROD1, MACROH2A1, MAD1L1, MAD2L1, MAD2L1BP, MAD2L2, MAFF, MAFK, MAK16, MALT1, MAN2B1, MAP2K4, MAP2K6, MAPK14, MAPK3, MAT2A, MATR3, MAU2, MAX, MAZ, MBD1, MBD2, MBD3, MBD4, MBD6, MBNL1, MBNL2, MBTD1, MCC, MCEE, MCM10, MCM2, MCM3, MCM4, MCM5, MCM6, MCM7, MCRS1, MDC1, ME1, MEAF6, MECP2, MED1, MED10, MED11, MED12, MED13, MED14, MED15, MED16, MED17, MED18, MED19, MED22, MED23, MED25, MED26, MED27, MED28, MED29, MED30, MED31, MED4, MED6, MED7, MED8, MED9, MEF2A, MEF2C, MEF2D, MEIS1, MEN1, MEPCE, METTL16, MFAP1, MGA, MGMT, MGST3, MIDEAS, MIER1, MIS18BP1, MKI67, MLF2, MLH1, MLLT1, MLLT10, MLLT6, MLX, MMS19, MMS22L, MNAT1, MNDA, MNT, MOB2, MON2, MORC2, MORC3, MORF4L1, MORF4L2, MPG, MPHOSPH10, MPHOSPH8, MPND, MRE11, MRGBP, MRTFA, MRTFB, MRTO4, MSH2, MSH3, MSH6, MSL1, MSL3, MTA1, MTA2, MTA3, MTBP, MTF2, MTREX, MUS81, MXI1, MYADM, MYBBP1A, MYBL1, MYBL2, MYC, MYCBP, MYCBP2, MYG1, MYH14, MYNN, MYO1C, MYO1E, MYO6, MYOD1, MYPN, MYPOP, MZF1, NAA40, NAA50, NABP1, NABP2, NACC1, NAE1, NAIF1, NAMPT, NANS, NAP1L4, NAT10, NAV2, NAXE, NBN, NCAPD3, NCAPG2, NCAPH2, NCBP2, NCBP3, NCOA6, NCOR1, NCOR2, NDC1, NDC80, NEK7, NELFA, NELFB, NELFCD, NELFE, NFAT5, NFE2L1, NFE2L2, NFIA, NFIB, NFIC, NFIL3, NFIX, NFKB1, NFKBIL1, NFRKB, NFXL1, NFYA, NFYB, NFYC, NHEJ1, NIFK, NIP7, NIPBL, NKIRAS2, NKRF, NKX2-5, NLE1, NLRP10, NMD3, NME3, NMNAT1, NOAZFP, NOC3L, NOC4L, NOL10, NOL11, NOL4L, NOL6, NOL8, NOL9, NOLC1, NOM1, NONO, NOP10, NOP14, NOP16, NOP2, NOP53, NOP56, NOP58, NOP9, NOSIP, NPAS2, NPAT, NPC1, NPEPL1, NPM1, NR0B2, NR1H3, NR2C1, NR2C2, NR2F1, NR2F2, NR2F6, NR4A1, NR4A2, NRDC, NRF1, NRM, NSA2, NSD1, NSD2, NSFL1C, NSL1, NSMCE1, NSMCE2, NSMCE4A, NSUN2, NSUN5, NT5DC1, NUCLEOLIN, NUDT16, NUDT21, NUF2, NUFIP1, NUFIP2, NUMA1, NUP107, NUP133, NUP153, NUP155, NUP188, NUP35, NUP37, NUP42, NUP43, NUP50, NUP54, NUP62, NUP85, NUP88, NUSAP1, NVL, NXF1, OARD1, OGFOD3, OGFR, OGG1, OGT, OPLAH, ORC1, ORC2, ORC3, ORC4, ORC5, ORC6, OSGEP, OTX1, OVCA2, OXNAD1, PAAF1, PABPN1, PAF1, PAK1IP1, PAK2, PAK6, PALB2, PAPOLA, PAPOLB, PAPOLG, PARN, PARP1, PARP12, PARP2, PARP4, PATZ1, PAXBP1, PAXIP1, PAXX, PBDC1, PBRM1, PBX1, PBX2, PBX3, PBXIP1, PCBD1, PCBP1, PCF11, PCGF1, PCGF5, PCID2, PCNA, PCNP, PCYT1A, PDCD11, PDCD4, PDS5A, PDS5B, PDXK, PEF1, PELO, PELP1, PEPD, PEX3, PGAM1, PGLS, PGP, PHAX, PHC1, PHC2, PHC3, PHF1, PHF10, PHF12, PHF2, PHF20, PHF20L1, PHF21A, PHF3, PHF5A, PHF6, PHF8, PHIP, PHLDA2, PHLDB3, PIAS2, PIAS4, PIK3C2A, PIMREG, PIN1, PIN4, PINX1, PITX1, PKNOX1, PKP1, PLCB3, PLRG1, PML, PMM2, PMS2, PNKP, PNN, PNO1, POGLUT2, POGZ, POLA2, POLD1, POLD2, POLDIP3, POLE3, POLL, POLR1A, POLR1B, POLR1C, POLR1E, POLR1F, POLR1G, POLR1H, POLR2A, POLR2B, POLR2C, POLR2E, POLR2G, POLR2H, POLR2L, POLR3A, POLR3B, POLR3C, POLR3D, POLR3E, POLR3F, POM121, POP1, POP4, POP5, POP7, POU2F1, POU2F3, PPARG, PPHLN1, PPIE, PPIG, PPIL1, PPIL2, PPIL3, PPIL4, PPM1D, PPM1G, PPME1, PPP1CB, PPP1R10, PPP1R7, PPP1R8, PPP4C, PPP4R1, PPP4R3A, PPWD1, PQBP1, PRCC, PRDM1, PRDM10, PRDM15, PRDM4, PRIM2, PRKAA1, PRKDC, PRMT1, PROSER1, PRP4K, PRPF19, PRPF3, PRPF31, PRPF38A, PRPF4, PRPF40A, PRPF6, PRPF8, PRR14, PRR14L, PRR3, PRSS22, PSIP1, PSMA1, PSMA6, PSMB1, PSMB2, PSMB4, PSMB7, PSMC3IP, PSMD1, PSMD13, PSMD14, PSMD3, PSMD4, PSMD7, PSME2, PSME3, PSMG2, PSPC1, PTBP1, PTBP2, PTBP3, PTK6, PTMA, PTPA, PTPN2, PTPN23, PTPN6, PTPRC, PUF60, PUM3, PURB, PUS7, PWP1, PWP2, PWWP2A, PYCARD, QKI, QRICH1, QSER1, RAB3GAP1, RAB5A, RAB8A, RAB9A, RACGAP1, RACK1, RAD1, RAD18, RAD21, RAD23A, RAD23B, RAD50, RAD51AP1, RAD52, RAE1, RAI1, RAI14, RALGAPB, RALY, RAN, RANBP2, RANBP3, RANBP9, RANGAP1, RARG, RAVER1, RB1, RBBP4, RBBP5, RBBP6, RBBP7, RBIS, RBM10, RBM12, RBM12B, RBM14, RBM15, RBM15B, RBM17, RBM19, RBM22, RBM25, RBM26, RBM27, RBM28, RBM3, RBM33, RBM34, RBM39, RBM4, RBM42, RBM45, RBM4B, RBM5, RBM6, RBM7, RBM8A, RBMS2, RBMX, RBMX2, RBMXL1, RBPJ, RBX1, RCC1, RCL1, RCOR1, RCOR2, RCOR3, RDH14, RECQL, RECQL4, RECQL5, REPIN1, REST, REXO4, RFC1, RFC2, RFC3, RFC4, RFC5, RFWD3, RFX1, RFX3, RFX5, RFXANK, RFXAP, RGPD5, RGPD8, RIF1, RING1, RIOX1, RIOX2, RLF, RLIM, RMI1, RMI2, RMP64, RNASEH2B, RNF144B, RNF169, RNF2, RNF20, RNF40, RNGTT, RNMT, RNPC3, RNPS1, RPA1, RPA2, RPF1, RPF2, RPL18A, RPL22, RPL22L1, RPL27, RPL7A, RPP25, RPP25L, RPP30, RPP38, RPP40, RPRD1B, RPRD2, RPS19, RPS6KA3, RPS6KA4, RPUSD3, RRAGC, RREB1, RRN3, RRP12, RRP36, RRP7A, RRP9, RRS1, RSBN1, RSBN1L, RSL24D1, RSRC1, RTCA, RTCB, RTF2, RTRAF, RUNX1, RUNX2, RUNX3, RXRA, RXRB, RYBP, S100A4, S100P, SACK1A, SAFB, SAFB2, SALL4, SAMHD1, SAP130, SAP18, SAP30, SAP30BP, SARNP, SART1, SART3, SATB2, SCAF1, SCAF11, SCAF4, SCAF8, SCAI, SCFD2, SCMH1, SDAD1, SDCBP2, SDE2, SEC11A, SEC11C, SEC13, SEC24A, SEC24B, SELENBP1, SELENOH, SENP1, SENP3, SEPHS1, SERF2, SERPINB8, SERPINB9, SET, SETD1A, SETD2, SETD5, SETMAR, SETX, SF1, SF3A1, SF3A2, SF3A3, SF3B1, SF3B2, SF3B3, SF3B4, SF3B5, SF3B6, SFMBT2, SFPQ, SFSWAP, SGF29, SGO1, SGO2, SGPP1, SGTA, SH3BGRL3, SHCBP1, SHPK, SIN3A, SIN3B, SINHCAF, SIPA1, SIRT6, SIRT7, SIX2, SIX4, SKI, SKIC2, SKIC3, SKIL, SKP1, SLC1A3, SLC25A12, SLC3A2, SLC4A1AP, SLC4A2, SLC75A1, SLF1, SLF2, SLFN5, SLTM, SLU7, SLX9, SMARCA1, SMARCA2, SMARCA4, SMARCA5, SMARCAD1, SMARCAL1, SMARCB1, SMARCC1, SMARCC2, SMARCD1, SMARCD2, SMARCE1, SMC1A, SMC2, SMC3, SMC5, SMC6, SMCHD1, SMG8, SMNDC1, SMPD4, SMTN, SMUG1, SNAI1, SNAPC2, SNAPC4, SNIP1, SNRNP200, SNRNP27, SNRNP35, SNRNP40, SNRNP48, SNRNP70, SNRPA, SNRPA1, SNRPB, SNRPB2, SNRPC, SNRPD3, SNW1, SON, SOX13, SP1, SP100, SP110, SP140L, SP2, SP3, SP4, SPAG7, SPAST, SPECC1, SPEN, SPIN1, SPRYD4, SPTBN4, SPTY2D1, SRCAP, SREK1, SRF, SRFBP1, SRM, SRP14, SRRM1, SRRM2, SRRT, SRSF1, SRSF10, SRSF11, SRSF2, SRSF3, SRSF4, SRSF5, SRSF6, SRSF7, SRSF9, SS18, SSB, SSBP3, SSBP4, STAG1, STAG2, STAMBP, STAT1, STAU2, STEAP4, STEEP1, STK10, STK26, STK35, STN1, STXBP3, SUB1, SUGP1, SUGP2, SUMO1, SUMO2, SUMO3, SUN1, SUN2, SUPT16H, SUPT20H, SUPT3H, SUPT5H, SUPT7L, SURF2, SURF6, SUZ12, SYF2, SYMPK, SYNCRIP, SYNE3, TADA1, TADA2A, TADA2B, TADA3, TAF1, TAF10, TAF11, TAF13, TAF15, TAF1C, TAF3, TAF4, TAF4B, TAF5, TAF5L, TAF6, TAF6L, TAF7, TAF8, TAF9, TAF9B, TAPBP, TARDBP, TASOR, TASOR2, TATDN1, TAX1BP3, TBL1X, TBL1XR1, TBL3, TBP, TBX3, TCEA1, TCEA2, TCEANC2, TCERG1, TCF12, TCF20, TCF3, TCF7L2, TCOF1, TDP1, TDP2, TEAD1, TEAD4, TERF2, TERF2IP, TEX10, TFAP2A, TFAP2B, TFAP2C, TFCP2, TFDP1, TFDP2, TFIP11, TGIF1, THAP1, THAP11, THOC1, THOC2, THOC3, THOC5, THOC6, THRAP3, THY1, THYN1, TIA1, TIAL1, TICRR, TIGD2, TIMELESS, TKT, TLE3, TLK1, TMA16, TMA7, TMEM201, TMEM209, TMEM35B, TMEM41A, TMPO, TMPRSS13, TMUB1, TNKS, TNPO1, TOE1, TOP1, TOP2A, TOP2B, TOP3B, TOPBP1, TOR1A, TOR1AIP1, TOX4, TP53BP1, TPBG, TPI1, TPPP3, TPR, TPRG1, TPX2, TRA2A, TRA2B, TRAF4, TRERF1, TRIM27, TRIM28, TRIM41, TRIP12, TRIP13, TRIP4, TRIR, TRMT1L, TRPM4, TRPS1, TRRAP, TSHZ1, TSLIG2, TSLIG3B, TSNAX, TSPYL1, TSR1, TTC21A, TTC3, TTF1, TUT1, TWIST2, TXNL4A, TXNRD1, U2AF1, U2AF2, U2SURP, UACA, UBA1, UBA2, UBE2A, UBE2E1, UBE2I, UBE2M, UBE2N, UBE2O, UBE2T, UBE2V1, UBE2V2, UBE4A, UBFD1, UBLCP1, UBN1, UBN2, UBP1, UBQLN1, UBQLN4, UBR4, UBR5, UBTF, UBXN7, UCHL3, UFC1, UGDH, UHRF1, UHRF2, UIMC1, UNC45A, UNG, UPF1, UPF3A, UPP1, URB1, URB2, USF1, USF2, USP1, USP22, USP24, USP28, USP3, USP36, USP39, USP42, USP46, USP48, USP7, UTP11, UTP14A, UTP18, UTP20, UTP23, UTP3, UTP4, UTP6, VDR, VEZF1, VIRMA, VPS72, VRK1, VRK3, VSIG10L, VWA5A, WAC, WAPL, WASHC4, WASHC5, WBP11, WDHD1, WDR13, WDR18, WDR25, WDR3, WDR33, WDR36, WDR46, WDR5, WDR55, WDR74, WDR76, WDR82, WIZ, WRAP53, WRN, WRNIP1, WTAP, XAB2, XPC, XPO1, XPO5, XPO6, XPOT, XRCC1, XRCC4, XRCC5, XRCC6, XRN2, YAF2, YAP1, YBEY, YEATS2, YEATS4, YJU2, YLPM1, YTHDC1, YY1, YY1AP1, YY2, ZBED4, ZBED6, ZBTB1, ZBTB11, ZBTB20, ZBTB21, ZBTB24, ZBTB35, ZBTB38, ZBTB4, ZBTB40, ZBTB43, ZBTB44, ZBTB48, ZBTB7A, ZBTB7B, ZBTB9, ZC3H11A, ZC3H13, ZC3H14, ZC3H18, ZC3H3, ZC3H4, ZC3H8, ZC3HC1, ZCCHC8, ZCCHC9, ZDHHC5, ZEB1, ZEB2, ZFAND6, ZFAT, ZFC3H1, ZFHX3, ZFP37, ZFP64, ZFP91, ZFR, ZFX, ZGPAT, ZHX1, ZHX2, ZHX3, ZIC2, ZKSCAN1, ZKSCAN2, ZKSCAN4, ZKSCAN8, ZMYM3, ZMYM4, ZMYND11, ZMYND8, ZNF106, ZNF142, ZNF143, ZNF146, ZNF148, ZNF16, ZNF174, ZNF184, ZNF205, ZNF207, ZNF217, ZNF219, ZNF22, ZNF24, ZNF274, ZNF280C, ZNF281, ZNF292, ZNF3, ZNF317, ZNF318, ZNF320, ZNF326, ZNF335, ZNF341, ZNF346, ZNF35, ZNF350, ZNF354A, ZNF362, ZNF384, ZNF414, ZNF444, ZNF45, ZNF451, ZNF460, ZNF462, ZNF471, ZNF483, ZNF512, ZNF512B, ZNF516, ZNF532, ZNF574, ZNF579, ZNF581, ZNF587, ZNF592, ZNF593, ZNF609, ZNF618, ZNF623, ZNF627, ZNF628, ZNF629, ZNF638, ZNF639, ZNF652, ZNF653, ZNF664, ZNF668, ZNF687, ZNF689, ZNF691, ZNF692, ZNF711, ZNF740, ZNF768, ZNF771, ZNF777, ZNF787, ZNF800, ZNF865, ZNHIT1, ZRANB2, ZSCAN20, ZSCAN25, ZSCAN26, ZSCAN29, ZSCAN5A, ZSWIM9, ZXDC, ZZEF1, ZZZ3
